Paper: PMC7937290
Source: Rummagene, which extracts columns of genes from supplementary tables. Genes are given as human symbols even where the study used another organism, and not in the table's order.

Column: 12967_2021_Article_2766.nxml--Name
Caption: employed to conduct qRT-PCR assay using glyceraldehyde 3‐phosphate dehydrogenase (GAPDH) as endogenous controls. The **2**  List of primers used in this studyCD206IL-10TNF-aIL-12CCND1RAP1BGAPDHCDC24RAF1CHEK1
Genes (8): RAF1, CCND1, CHEK1, TNF, IL10, RAP1B, GAPDH, MRC1
